Paper: PMC9124462
Source: Rummagene, which extracts columns of genes from supplementary tables. Genes are given as human symbols even where the study used another organism, and not in the table's order.

Column: peerj-10-13420-s002.xlsx-Sheet1-Unnamed_14
Caption: Raw data for chip analysis  Click here for additional data file
Genes (28): ANKRD12, ARHGAP10, BNC2, CHCHD10, EIF4E3, ESYT2, FADS2, GPX1, H3C4, HMGA2, HMGCS1, L3MBTL2, LIFR, LRBA, MTCL1, MYOCD, PAPPA, PDE5A, PDK1, PDXK, PLXNC1, PTBP1, RNF216, RPL39, SCD, SLC8A1, TBC1D14, TRAP1
